Paper: PMC10060516
Source: Rummagene, which extracts columns of genes from supplementary tables. Genes are given as human symbols even where the study used another organism, and not in the table's order.

Column: Table_1.docx-0-Gene_target
Caption: SYBR Green Master (Roche). The sequences of the primer pairs used are listed in **Supplementary Table 1**  Click here for additional data file
Genes (11): CASP1, HIF1A, IL6, CXCL8, NLRP3, LDHA, IL1B, CCR7, HK2, GSDMD, CD80
